Paper: PMC2851649
Gene lists read by software from the paper's tables and supplementary files (Rummagene). Names were converted to human gene symbols, whatever the organism studied; row order is not kept.

Column: pone.0010061.s001.xls-Supp_1-Supplemental_Table_1_Description_of_the_53_genes_related_to_DNA_Repair_and_p53-mediated_damage_response_pathways
Caption: selected a broad group of candidate genes in the DNA repair and response pathways (**Table S1**)  Description of the 53 genes related to DNA Repair and p53-mediated damage response pathways.(0.02 MB XLS)  Click here for additional data file
Genes (52): APEX1 ATM BACH1 BARD1 BRCA1 BRCA2 BRIP1 CHEK1 CHEK2 DDB2 ERCC1 ERCC2 ERCC3 ERCC4 ERCC5 ERCC6 FANCA FANCC FANCD2 FANCE FANCF FANCG GADD45A GADD45B GADD45G LIG1 LIG3 LIG4 MDM2 MLH1 MLH3 MRE11 MSH2 MSH3 MSH4 MSH6 PARP1 PARP2 PMS1 PMS2 RAD50 RAD51 RAD52 TP53 TP53I3 UIMC1 XRCC1 XRCC2 XRCC3 XRCC4 XRCC5 XRCC6

Column: pone.0010061.s003.xls-Supp_3-Unnamed_19
Caption: SNP with LD of 0.5 or higher to one of the six top SNPs. **Table S3**  Functional annotation data for the six SNPs with a MISA Bayes Factor >10.(0.05 MB XLS)  Click here for additional data file
Genes (9): ABHD13 BACH1 CHEK2 LIG4 MAP3K7CL SHBG TP53 TTC28 WRAP53

Column: pone.0010061.s002.xls-Supp_2-Unnamed_1
Caption: (ORs), 95% credible intervals (CIs) and MAFs for all 484 SNPs are shown in **Table S2**  Marginal screen results for 484 DNA Repair SNPs in the North Carolina Ovarian Cancer Study.(0.12 MB XLS)  Click here for additional data file
Genes (51): APEX1 ATM BACH1 BARD1 BRCA1 BRCA2 BRIP1 CHEK1 CHEK2 DDB2 ERCC1 ERCC2 ERCC3 ERCC4 ERCC5 ERCC6 FANCA FANCC FANCD2 FANCE FANCF FANCG GADD45A GADD45B GADD45G LIG1 LIG3 LIG4 MDM2 MLH1 MLH3 MRE11 MSH2 MSH3 MSH4 MSH6 PARP1 PARP2 PMS1 PMS2 RAD50 RAD51 RAD52 TP53 TP53I3 UIMC1 XRCC1 XRCC2 XRCC3 XRCC4 XRCC5
